Source: Rummagene, which extracts columns of genes from supplementary tables. Genes are given as human symbols even where the study used another organism, and not in the table's order.

Genes (17): CCR9 CCR10 CX3CR1 CCR6 CCR3 CXCR2 CCR4 CCR8 CCR2 CCR5 CCR1 CXCR6 CCR7 CXCR1 CXCR4 CXCR5 CXCR3
Column: v1.xml-Table_1-Receptor

Paper: PMC7044802
